Gene lists read by software from the paper's tables and supplementary files (Rummagene). Names were converted to human gene symbols, whatever the organism studied; row order is not kept.

Genes (165): ABTB3 ADAMTS18 ADAMTS3 ADGRG2 AGBL1 ARHGEF28 ASB2 ASPHD2 ASPN ATP5F1A BCL11B BMERB1 BNC1 C1QTNF1 CAMK1D CCDC3 CCN5 CD109 CDKL2 CEBPD CHAD CHD1 CHRM2 CHST11 CILP2 CIMAP3 CLC CLEC2D CLIC5 CNTN4 COL11A1 COL12A1 COL27A1 COL9A1 COL9A3 COMP CRACDL CRISPLD2 CSGALNACT1 CTNND2 CYP26B1 DCT DLG2 DSP EDNRB EEIG2 ENTPD2 EPPK1 ERVW-1 FAM135B FAM163B FAM181A FBXO32 FGFR2 FHL1 FNDC1 GBP2 GPC6 GPER1 HAPLN1 HINT1 HNRNPK HOXB9 HSPB7 IL13RA2 INHBA INSC IRX6 ITGA11 ITGB2 JPH2 KCNIP1 KCNJ16 KL KLHL38 KRT19 LEPR LTBP1 MARCO MASP1 MATN1 MATN3 MBOAT1 MGARP MIER3 MLPH MMRN1 MR1 MUSTN1 MXRA7 MYL2 MYL3 MYOF NAA38 NEDD4L NGEF NIPBL NODAL NRTN NTN4 NXPH2 OCA2 OCSTAMP OSTN PCDHB4 PCDHGA2 PCK1 PCSK1 PDK4 PFKFB3 PGR PITX1 PLN PM20D2 PMEPA1 PPDPFL PRRX1 PRRX2 PTPRK RASA1 RASD1 RGS8 RIMS4 RPP30 RSPO4 RUNX1 RUNX2 SCEL SCX SERPINB10 SERPINF2 SIM1 SLC12A5 SLC17A9 SLC1A2 SLC22A3 SLC38A11 SLC6A15 SLC7A9 SLIT3 SMPD3 SPP1 SYNGR3 THBS1 THBS2 THRB THY1 TLL1 TNC TNN TNNT2 TRABD2B TRPM1 TUB TYR UBAP2 UBE2R2 VSNL1 WNT11 ZFR ZNF385B ZNF469 ZNF521 ZNF532 ZNF621
Column: mmc4.xlsx-lncRNA-miRNA-mRNA-Unnamed_7

Genes (126): ABTB3 ADAMTS3 ADGRG2 AGBL1 ANKRD34A ANKRD9 ARHGEF28 BCAN BCL11B BGLAP BMERB1 CAMK1D CCN5 CD109 CHAD CHD1 CHRM2 CHST11 CILP2 CLC CLIC5 COL11A1 COL12A1 COL27A1 COL9A3 COMP CRACDL CRISPLD2 CTNND2 CYP26B1 DCT DDIT4 DGLUCY EDNRB ENTPD2 EPPK1 ERVW-1 FAM135B FAM163B FAM181A FBXO32 FHL1 GPC6 GPER1 HAPLN1 HINT1 HNRNPK HOXB9 HSPB7 INA INHBA IRX6 ITGB2 JPH2 KCMF1 KCNIP1 KCNJ16 KL KLHL38 KRT19 LAT2 LEPR MARCO MAS1 MASP1 MATN1 MATN3 MBOAT1 MGARP MIER3 MR1 MUSTN1 MXRA7 NAA38 NGEF NIPBL NMS NTN4 NXPH2 OCA2 OCSTAMP OSTN PCDHGA2 PDK4 PITX1 PMEPA1 PRRX2 PTPRK RASA1 RGS8 RIMS4 RPP30 RUNX1 RUNX2 SATB2 SCX SERPINB10 SIM1 SLC12A5 SLC1A2 SLC22A3 SLC27A1 SLC38A11 SLC6A15 SLC7A9 SLIT3 SMAD2 SMPD3 SPP1 SUB1 SYNGR3 TBX4 TGFBI THBS1 THBS2 THY1 TNNT2 TRABD2B TYR UBE2R2 UNC79 XRRA1 ZFR ZNF385B ZNF521 ZNF621
Column: mmc4.xlsx-circRNA-miRNA-mRNA-Unnamed_7

Paper: PMC10900940
